Paper: PMC12659876
Source: Rummagene, which extracts columns of genes from supplementary tables. Genes are given as human symbols even where the study used another organism, and not in the table's order.

Column: APJCP-26-8-2855.nxml-Table_1-Gene
Genes (18): ACLY, SLC25A1, DHRS4L2, SCD, PPARG, ACSL1, CASP9, SREBF1, CYCS, LIPE, CPT1A, SREBF2, HMGCR, ABCA1, SHBG, FASN, CASP3, ELOVL6
